Gene lists read by software from the paper's tables and supplementary files (Rummagene). Names were converted to human gene symbols, whatever the organism studied; row order is not kept.

Genes (6): GATA4 HAND2 MEF2C SRF TBX5 ZFPM2
Column: IUB-72-68.nxml--Transcription_factor
Caption: regulation during cardiac differentiation and development and the adaptive pathophysiological processes in the adult heart.**1**  Summary of the evolutionarily conserved transcription factors expressed in the heartGATA4NKX2‐5MEF2CTBX5SRFHAND2FOG2

Paper: PMC6973159
